Paper: PMC8702333
Gene lists read by software from the paper's tables and supplementary files (Rummagene). Names were converted to human gene symbols, whatever the organism studied; row order is not kept.

Column: OMCL2021-1010496.nxml--Gene
Caption: performed as previously described [21, 22]. The sequences of the primers are listed in **Table 1**  Primers were used for real-time PCRDDR2MMP-2MMP-3MMP-8MMP-9MMP-12MMP-13MMP-14GAPDH
Genes (9): MMP8, MMP9, MMP12, DDR2, MMP2, MMP13, MMP14, GAPDH, MMP3
